Gene lists read by software from the paper's tables and supplementary files (Rummagene). Names were converted to human gene symbols, whatever the organism studied; row order is not kept.

Genes (12): NCR1 PTPRC ENTPD1 CD4 TNFRSF18 IL7R CTLA4 TNFRSF1B CD8A IKZF2 NRP1 ICOS
Column: 41467_2025_60082_MOESM1_ESM.pdf-0-Target

Genes (6): ICOS TNFRSF1B CTLA4 ENTPD1 TNFRSF18 NRP1
Column: 41467_2025_60082_MOESM4_ESM.xlsx-SuppFig3c-Unnamed_2

Genes (5): ICOS CTLA4 ENTPD1 TNFRSF18 TNFRSF1B
Column: 41467_2025_60082_MOESM4_ESM.xlsx-SuppFig3c-Unnamed_8

Paper: PMC12117143
